Gene lists read by software from the paper's tables and supplementary files (Rummagene). Names were converted to human gene symbols, whatever the organism studied; row order is not kept.

Genes (7): JUN MCL1 MTAP MYC PDGFRA RB1 TP53
Column: CAS-117-156-s008.pdf-1-CDKN2B

Genes (145): AKT1 ALK AMER1 ANKRD11 APC ARID1A ARID5B ASXL1 ATM ATR ATRX AXIN1 B2M BAP1 BCOR BRAF BRCA1 BRCA2 BRIP1 CARD11 CBL CDC73 CDH1 CDK12 CDKN1A CDKN2A CHEK2 CIC CREBBP CTCF CTNNB1 DAXX DIS3 DNMT3A DNMT3B EED EGFR EP300 EPHA3 EPHB1 ERBB2 ERBB3 ERBB4 ERF ERG ESR1 FANCA FANCC FANCD2 FANCG FAS FBXW7 FGF3 FGFR1 FGFR2 FGFR4 FH FLCN FLT3 FMN2 FOXL2 GABRA6 GALNT14 GNAS GRM3 H3-3A H3-5 H3C2 HNF1A HRAS IDH1 IDH2 IGF1R INPP4B JAK1 JAK2 JAK3 KDM6A KDR KEL KIT KLF4 KMT2A KMT2C KMT2D KRAS LATS2 MAP2K1 MAP2K4 MED12 MEN1 MGA MITF MLH1 MPL MSH6 MUTYH MYOD1 NF1 NF2 NKX2-1 NOTCH2 NRAS NTRK2 PALB2 PAX5 PDE4DIP PDGFRA PDGFRB PIK3C2G PIK3CA PLCG1 POLE POT1 PREX2 PTEN PTPN11 PTPRT RAD51B RAD51D RAD54L RASA1 RB1 RBM10 RNF43 ROS1 SDHB SEC23B SESN3 SETD2 SMARCA4 SMARCB1 SMO SOX9 SPOP SPRED1 STAG2 STK11 SUFU TAF1 TERT TET2 TP53 TSC2 VHL
Column: CAS-117-156-s003.xlsx-Sheet1-Unnamed_3

Genes (84): ASXL1 ATM ATRX BCOR BRCA1 BRCA2 BRIP1 CBFB CD79A CDH1 CIC CTNNB1 DAXX DNMT3A EGFR ERBB3 ERBB4 ESR1 EZH2 FGFR2 FLCN FLT4 GRIN2A HRAS IDH1 INHBA JAK3 KEAP1 KIT KMT2D KRAS MED12 MEN1 MET MGA MLH1 MRE11 MSH2 MSH3 MSH6 MTOR MUTYH MYD88 NBN NF1 NF2 NOTCH1 NOTCH2 NOTCH3 NOTCH4 NRAS PBRM1 PDGFRA PDGFRB PIK3CA PLCG1 POLE POT1 PPP2R1A PTCH1 PTEN PTPN11 RAD51C RARA RB1 RBM10 RNF43 SDHA SESN3 SETD2 SMO SOX9 STAG2 STK11 SUFU TERT TET2 TGFBR2 TP53 TSC1 TSC2 U2AF1 WT1 XRCC2
Column: CAS-117-156-s003.xlsx-Sheet1-Unnamed_5

Genes (45): ATRX CBL CDK12 DNMT3A FBXW7 FLCN HRAS IDH1 JAK3 KIT KMT2D KRAS MAP2K1 MAX MRE11 MSH2 MSH3 MSH6 MTOR NF1 PBRM1 PDGFRA PIK3CA PIK3R1 PIK3R2 PMS2 POLE PPP2R1A PRDM1 PTCH1 PTEN RASA1 RB1 RBM10 RNF43 SDHB SETD2 SF3B1 SMARCA4 STK11 TERT TET2 TP53 TSC1 TSC2
Column: CAS-117-156-s003.xlsx-Sheet1-Unnamed_7

Genes (24): DDX3X FBXW7 KMT2A MAP2K4 MAP3K4 MED12 MSH3 MYD88 NF2 NOTCH1 NOTCH2 NRAS PAX5 PDGFRA PIK3CA PMS2 PTEN RB1 RNF43 SF3B1 TERT TNFRSF14 TP53 TSC2
Column: CAS-117-156-s003.xlsx-Sheet1-Unnamed_9

Genes (15): INPP4B NF1 NRAS PIK3CA PRKCI PTEN RB1 RBL2 ROS1 SMARCB1 SPEN TERT TGFBR2 TP53 TSC2
Column: CAS-117-156-s003.xlsx-Sheet1-Unnamed_11

Genes (8): MAP3K1 RAF1 SMO SPOP TET2 TNFAIP3 TP53 TP53BP1
Column: CAS-117-156-s003.xlsx-Sheet1-Unnamed_13

Genes (5): NF1 RNF43 TP53 TSC1 TSC2
Column: CAS-117-156-s003.xlsx-Sheet1-Unnamed_15

Genes (10): BRCA2 EPCAM MEN1 NF1 PALB2 PMS2 RB1 SDHB TP53 WT1
Column: CAS-117-156-s011.xlsx-Sheet1-Unnamed_3

Paper: PMC12775561
